Paper: PMC6220561
Gene lists read by software from the paper's tables and supplementary files (Rummagene). Names were converted to human gene symbols, whatever the organism studied; row order is not kept.

Column: 13229_2018_239_MOESM2_ESM.xlsx-diff_reg_genes-Unnamed_0
Caption: cells implementing a transcriptome-wide analysis. Overall, we were able to measure the expression of 3**2**  Results from DESeq2 analysis and count data from RNA-Seq (MACE analysis). (XLSX 5308 kb)
Genes (249): STT3B PTPRN2 CELF4 WASF3 RNF2 GPR160 ENTREP3 CCDC24 LPIN1 ATP10D SLC38A2 PTPRU TMEM167A BMAL1 PCCB EEF1AKMT1 SLC18A2 RASL11B XTBD1 NPPB RAB3A PRKCI KCNQ3 IQSEC3 CPNE4 TPPP3 HK1 SLC29A1 PPP2R2C TRIM47 PDE11A TSPAN18 CDK6 CAPN2 SRRM4 PRPH LYN RAB20 GUCA1A CCM2L WBP11 ECE2 VEGFA SYT13 ETV5 WDR43 UCHL3 SVOP TUBA4A CBLN1 COX5A EFS KCNC1 C1QL4 TMEM129 NDUFAF4 LMO4 MPPED2 FAM221A RFNG SP6 PAX5 CHRAC1 TNFSF9 ACLY SAR1A ATP6V1B2 IFNLR1 MATN3 CACHD1 DAB1 PLAAT3 PLEKHA4 EXTL2 HOXD11 CCK GNG4 SLC1A5 PDGFRB MPV17L2 NME7 NXPH4 CREB3L2 CCSER2 PPT1 S100A6 RAPGEF5 CAMKV UNC5B PPP1R3B IQCN CACNG2 ALX3 RIMS4 ARHGAP20 PTDSS1 PLCXD3 NRSN1 IGFBP2 MTHFD2 LAMP5 ADGRL2 RASEF CNIH1 FAM241A AEN BRINP1 GLS COX17 PDE3B HLA-DPB1 MGAT5 CUX2 SUMO2 PCM1 MAGEA10 LOXL4 ERICH3 SNRPF STXBP5L ATP1B1 MLF2 VAV3 SDC2 DHRS3 TCF15 C19orf81 CCT6A OAS3 MYO6 RGS11 SNTG2 FUCA2 BAK1 TMEM44 PACC1 RTBDN FADS3 CCNL2 SEPTIN8 PIPOX CAMK2N2 AMH ZNF626 RALGDS OLFM1 C6orf62 PLXNA2 ATP5MG GNAO1 RTN4RL1 PSMA5 PTP4A3 AGAP4 GALNT18 BPTF RHBDF1 ANKHD1-EIF4EBP3 LINGO2 SNRNP40 SSC4D LY6H ITPK1 DDR2 KCNMB4 PTGES3 TGFB1 DMTN CTNNB1 PHF21B COX6A1 SH3BP2 APP MT-ND4 TMEM54 NMNAT2 SCRIB TUB CNTNAP2 SARAF ZNF580 LSM3 SHANK1 HEXD SMOC1 DAZAP1 PNMA2 AK5 MAGEC2 RPA2 ARPIN CHD2 TMEM178B SPEG PODXL2 C17orf67 ORAI3 DLST PCDH18 ESPN B3GNT7 GABRB3 C7 OAZ1 SLC7A3 PGGHG RDX GPC5 NTS CHCHD2 SEMA3C VSTM2A CEP15 CLDN15 MAD2L1 PID1 POLR2E CRISPLD1 CFC1B DDR1 SLC35D2 HOXC10 FHL2 UNC50 STK17A UGT8 RNASEH2A HSPA4 USP11 ABAT UBXN2A RACGAP1 GALNT14 NUDT1 JAKMIP1 ACOT11 VLDLR ARHGEF28 DCUN1D5 KCNK3 CTSF MORF4L2 MARCHF4 PRRC2A DUSP6 UCHL5 ARL6 HINT2 STC2

Column: 13229_2018_239_MOESM1_ESM.docx-0-Gene_name
Caption: (LCLs) were generated as previously published [35, 36]. We investigated LCLs generated from one Chr**1**  Supplementary methods, supplementary results, supplementary table S1, supplementary figures S1-S6. (DOCX 555 kb)
Genes (14): TNS1 CPLANE1 GRHPR CHRDL1 SALL2 DNAH5 ECHDC1 MRAP ALG13 AP3B2 ESRP1 DECR1 RD3L CDR2

Column: 13229_2018_239_MOESM1_ESM.docx-1-Gene_name
Genes (23): DNAJB8 ATP9A DENND4B CDH23 ASTN2 NELFB PIP5K1C SNAP47 ZNF557 ELMO3 MOXD1 FBXO2 P2RX7 FCRL4 VPS53 PIK3C2B RSBN1 CUL7 LPAR5 SCNN1D TAOK2 CFAP46 CPSF1

Column: 13229_2018_239_MOESM1_ESM.docx-2-Gene
Genes (16): COX17 VSTM2A NMNAT2 GUCA1A PSMD7 KCNQ3 SNTG2 SRRM4 ARHGAP20 NLGN3 CCK QPRT GAPDH CUX2 BRINP1 GUSB
